Paper: PMC7779081
Source: Rummagene, which extracts columns of genes from supplementary tables. Genes are given as human symbols even where the study used another organism, and not in the table's order.

Column: 705_2020_4890_MOESM2_ESM.docx-0-Preferred_codon
Caption: Supplementary file2 (DOCX 21 KB)
Genes (5): PCYT1A ATM GCA FBN2 ITGA2B
